Paper: PMC6589181
Source: Rummagene, which extracts columns of genes from supplementary tables. Genes are given as human symbols even where the study used another organism, and not in the table's order.

Column: 11658_2019_Article_171.nxml--Gene_symbol
Caption: genes and the downregulation of 9 related genes in the pathway (Tables 3 and **4**)  Downregulated genes in TGF-β1 knockout cell linesAMHR2TGFB1GADD45BSERPINE1TGFB2GDF3SMAD1STK38LBMPR2
Genes (9): AMHR2, BMPR2, GADD45B, GDF3, SERPINE1, SMAD1, STK38L, TGFB1, TGFB2
